Source: Rummagene, which extracts columns of genes from supplementary tables. Genes are given as human symbols even where the study used another organism, and not in the table's order.

Genes (7): CD69, CD4, ITGAE, CD8A, PTPRC, CD44, SELL
Column: 12931_2023_2484_MOESM1_ESM.docx-2-Murine_memory_T_cells
Caption: Details of the antibodies used and a gating example are provided in Supplementary Tables **1**  Supplementary Material 1

Paper: PMC10324189
